Paper: PMC8209560
Gene lists read by software from the paper's tables and supplementary files (Rummagene). Names were converted to human gene symbols, whatever the organism studied; row order is not kept.

Column: CEI-205-44-s001.docx-3-T_cell_stimulation
Caption: in Table 1 (SLE patients used for the cytokine analysis) and Supporting information, Table **S1**  Figure S1. Flow cytometry gating strategies Figure S2. Continued Data from the Cytokine Bead Array Figure S3. Cell analysis of SLE patients and controls Figure S4. Gating strategy from the T‐cell stimulation assay. Table S1. Characteristics of the Rheumatoid Arthritis (RA) patients analyzed with the cytokine bead array. Table S2. Patient Characteristics for Cell Analysis. Table S3. Flow Cytometry Antibody List. Table S4. Panels for Flow Cytometry  Click here for additional data file
Genes (7): CD4 IL17F CCR6 IL17A IFNA1 CD8A CXCR3
